Paper: PMC11256580
Source: Rummagene, which extracts columns of genes from supplementary tables. Genes are given as human symbols even where the study used another organism, and not in the table's order.

Column: 13395_2024_Article_348.nxml-Table_2-Gene_Name
Genes (7): CA1, CA2, CAT, GPX1, GSS, GSTM3, PRDX2

Column: 13395_2024_Article_348.nxml-Table_3-Gene_Name
Genes (7): COX5A, COX7A1, HMGCS2, NAXE, NDUFB11, PRDX5, SDHD

Column: 13395_2024_348_MOESM1_ESM.xlsx-Calculation_of_proteomic_data-PG_Genes
Genes (2157): A1BG, A2M, AAMDC, AARS1, AARSD1, AASDHPPT, ABCE1, ABCF1, ABHD10, ABHD14B, ABHD16A, ABI3BP, ABLIM2, ACAA1, ACAA2, ACAD8, ACAD9, ACADM, ACADS, ACADSB, ACADVL, ACAT1, ACAT2, ACBD3, ACHE, ACLY, ACO1, ACO2, ACOT1, ACOT13, ACOT2, ACOT9, ACP1, ACSF2, ACSL1, ACSL3, ACSS1, ACSS2, ACTA1, ACTG2, ACTN1, ACTN2, ACTN3, ACTN4, ACTR1A, ACTR1B, ACTR2, ACTR3, ACY1, ACYP2, ADAMTSL4, ADD1, ADD2, ADD3, ADH1B, ADH5, ADHFE1, ADI1, ADIPOQ, ADK, ADPRHL1, ADPRS, ADRM1, ADSL, ADSS1, AFG2A, AFG3L2, AFM, AGK, AGL, AGMAT, AGO2, AGPAT1, AGPAT3, AGT, AHCTF1, AHCY, AHCYL2, AHNAK, AHSA1, AHSG, AIFM1, AIMP1, AIMP2, AK1, AK2, AK3, AKR1A1, AKR1B1, AKR1C1, AKR1C2, AKR1C3, AKR7A2, AKT1, AKT2, ALAD, ALB, ALDH16A1, ALDH1A1, ALDH1A2, ALDH1B1, ALDH1L1, ALDH2, ALDH3A2, ALDH4A1, ALDH5A1, ALDH6A1, ALDH7A1, ALDH9A1, ALDOA, ALDOC, ALPK3, ALS2, ALYREF, AMBP, AMPD1, ANAPC1, ANK1, ANK2, ANK3, ANKRD2, ANKZF1, ANP32A, ANXA1, ANXA11, ANXA2, ANXA3, ANXA4, ANXA5, ANXA6, ANXA7, AOC3, AP1B1, AP1G2, AP2A1, AP2B1, AP2M1, APCS, APEH, APEX1, APIP, APMAP, APOA1, APOA2, APOA4, APOB, APOBEC2, APOC1, APOC3, APOD, APOE, APOH, APOO, APOOL, APPL1, APRT, AQP1, AQP4, ARCN1, ARF4, ARF5, ARG1, ARHGAP1, ARHGAP10, ARHGAP18, ARHGDIA, ARHGDIB, ARIH2, ARL3, ARL6IP5, ARL8B, ARPC1A, ARPC2, ARPC3, ARPC4, ARPC5, ARPC5L, ARPP19, ART3, ASB2, ASPA, ASPH, ASPN, ASS1, ATAD1, ATAD3A, ATG4B, ATIC, ATL2, ATL3, ATP1A1, ATP1A2, ATP1B1, ATP1B4, ATP2A1, ATP2A2, ATP2B1, ATP2B2, ATP5F1A, ATP5F1B, ATP5F1C, ATP5F1D, ATP5IF1, ATP5ME, ATP5MF, ATP5MG, ATP5MJ, ATP5MK, ATP5PB, ATP5PD, ATP5PF, ATP5PO, ATP6V0A1, ATP6V1A, ATP6V1B2, ATP6V1E1, ATP6V1G1, ATP8A1, ATPAF2, AUH, AZGP1, B2M, BABAM1, BAG3, BANF1, BASP1, BCAM, BCAT2, BCKDHA, BCKDHB, BCL2L13, BDH1, BGN, BIN1, BKGD, BLMH, BLVRA, BLVRB, BOLA2, BPGM, BPHL, BPNT1, BROX, BSG, BTD, BTF3, BZW2, C10orf71, C1QB, C1QBP, C1QC, C1R, C1S, C3, C4A, C4B, C4BPA, C4orf54, C5, C6, C6orf89, C7, C8A, C8B, C8G, C8orf48, C8orf82, C9, CA1, CA2, CA3, CA4, CAB39, CAB39L, CACNA1S, CACNA2D1, CACNB1, CACNG1, CACNG6, CACYBP, CALD1, CALR, CALU, CAMK2A, CAMK2B, CAMK2D, CAMK2G, CAMSAP2, CAND1, CAND2, CANX, CAP1, CAP2, CAPG, CAPN1, CAPN2, CAPN3, CAPNS1, CAPZA1, CAPZA2, CAPZB, CARM1, CARNS1, CASP14, CASP4, CASQ1, CASQ2, CAST, CAT, CAV1, CAV3, CAVIN1, CAVIN2, CAVIN4, CBFB, CBR1, CBR4, CBX1, CCDC12, CCDC150, CCDC80, CCS, CCT2, CCT3, CCT4, CCT5, CCT6A, CCT6B, CCT7, CCT8, CD34, CD36, CD38, CD44, CD47, CD59, CD81, CD93, CDC37, CDC42, CDH13, CDK5RAP3, CDNF, CDS2, CDSN, CDV3, CENPF, CENPV, CES2, CFB, CFH, CFHR1, CFI, CFL1, CFL2, CGGBP1, CHCHD2, CHCHD3, CHDH, CHID1, CHMP1A, CHMP1B, CHMP2A, CHMP4B, CHMP6, CHP1, CHTOP, CIRBP, CISD1, CISD2, CKAP4, CKB, CKM, CKMT2, CLC, CLEC16A, CLEC3B, CLIC1, CLIC4, CLIC5, CLIP1, CLTB, CLTC, CLU, CLUH, CMA1, CMBL, CMPK1, CMYA5, CNBP, CNDP2, CNN1, CNN3, CNPY2, CNRIP1, COA3, COA6, COASY, COBL, COL12A1, COL14A1, COL15A1, COL18A1, COL1A1, COL1A2, COL21A1, COL22A1, COL3A1, COL4A1, COL4A2, COL5A1, COL5A2, COL5A3, COL6A1, COL6A2, COL6A3, COL6A6, COMMD1, COMT, COMTD1, COPB1, COPB2, COPS2, COPS3, COPS4, COPS5, COPS6, COPS7A, COPS8, COPZ1, COQ10A, COQ3, COQ5, COQ6, COQ7, COQ8A, COQ9, CORO1A, CORO1B, CORO1C, CORO6, COTL1, COX11, COX4I1, COX5A, COX5B, COX6A2, COX6B1, COX6C, COX7A1, COX7A2, COX7C, COX8A, COXFA4, CP, CPA3, CPB2, CPNE1, CPNE3, CPPED1, CPT1B, CPT2, CRADD, CRAT, CRELD1, CRIP1, CRIP2, CRK, CRKL, CRYAB, CRYBG1, CRYM, CRYZ, CS, CSDE1, CSE1L, CSNK1A1, CSRP1, CSRP3, CST3, CSTB, CTBP1, CTSD, CTSG, CUL1, CUL2, CUL3, CUL4A, CUL5, CUTA, CUTC, CYB5B, CYB5R1, CYB5R3, CYC1, CYCS, CYRIB, CYSTM1, CZIB, D2HGDH, DAD1, DAG1, DARS1, DARS2, DBI, DBNL, DBT, DCAF6, DCAF8, DCD, DCN, DCPH1, DCPS, DCTN1, DCTN2, DCTN4, DCTN5, DCTPP1, DCUN1D1, DCXR, DDAH1, DDAH2, DDB1, DDI2, DDOST, DDT, DDX1, DDX17, DDX19B, DDX39B, DDX3X, DDX5, DDX6, DECR1, DENR, DERL1, DES, DGAT1, DGLUCY, DHODH, DHRS4, DHRS7, DHRS7B, DHRS7C, DHTKD1, DHX15, DHX9, DIABLO, DIP2A, DKC1, DLAT, DLD, DLST, DMAC1, DMAC2L, DMD, DMTN, DNAJA2, DNAJA3, DNAJA4, DNAJB4, DNAJB5, DNAJB6, DNAJC11, DNAJC19, DNM1L, DNM2, DNMBP, DNPEP, DNPH1, DPP3, DPT, DPYD, DPYSL2, DPYSL3, DRG2, DSC1, DSG1, DSP, DSTN, DTNA, DUS2, DUSP29, DUSP3, DYNC1H1, DYNC1I2, DYNC1LI1, DYNLL2, DYNLRB1, DYRK4, DYSF, EARS2, ECH1, ECHDC1, ECHDC3, ECHS1, ECI1, ECI2, ECPAS, EDC4, EDF1, EEF1A2, EEF1B2, EEF1D, EEF1E1, EEF1G, EEF2, EFEMP1, EFL1, EFTUD2, EGFLAM, EHD1, EHD2, EHD4, EIF1AX, EIF2B3, EIF2S1, EIF2S2, EIF2S3, EIF3A, EIF3B, EIF3C, EIF3D, EIF3E, EIF3F, EIF3I, EIF3J, EIF3L, EIF4A1, EIF4A2, EIF4A3, EIF4B, EIF4E, EIF4G1, EIF4G2, EIF4H, EIF5, EIF5A, EIF6, ELN, ELOB, ELOC, ELP1, EMC1, EMC2, EMC3, EMD, EMILIN1, EMILIN3, EML1, EML3, ENDOD1, ENDOG, ENO1, ENO2, ENO3, ENOPH1, ENSA, EPB41, EPB41L2, EPB42, EPDR1, EPHX1, EPHX2, EPM2A, EPRS1, EPX, ERAP1, ERC1, ERGIC1, ERH, ERLIN1, ERLIN2, ERN1, ERP29, ESD, ESYT1, ESYT2, ETF1, ETFA, ETFB, ETFDH, ETFRF1, EWSR1, EZR, F10, F12, F13A1, F2, FABP3, FABP4, FABP5, FAH, FAHD1, FAHD2A, FAM162A, FARSA, FARSB, FASN, FASTKD4, FAU, FBL, FBLN1, FBLN2, FBLN5, FBN1, FBP2, FBXO7, FDPS, FECH, FERMT2, FERMT3, FGA, FGB, FGG, FH, FHL1, FHL3, FHOD1, FIS1, FITM1, FKBP1A, FKBP2, FKBP3, FLAD1, FLG2, FLII, FLNA, FLNB, FLNC, FLOT1, FLOT2, FMC1, FMOD, FN1, FN3K, FN3KRP, FNTA, FOXJ1, FREM2, FSCN1, FSD2, FTH1, FTL, FUBP1, FUNDC2, FUS, FXR1, FXR2, FXYD1, FYCO1, G3BP1, G3BP2, G6PD, GAA, GABARAPL2, GALK1, GALM, GAMT, GANAB, GAPDH, GART, GBE1, GC, GCDH, GCLC, GCLM, GCN1, GCSH, GDI1, GDI2, GEMIN4, GET3, GFM1, GGCT, GGT5, GHITM, GLIPR2, GLO1, GLOD4, GLRX, GLRX3, GLRX5, GLUD1, GLUL, GMPPB, GMPR, GNA11, GNAI2, GNAS, GNB2, GNG12, GNPDA1, GOLGA4, GOT1, GOT2, GPAT3, GPC1, GPC4, GPD1, GPD1L, GPD2, GPI, GPS1, GPT, GPT2, GPX1, GPX3, GPX4, GPX7, GRB2, GRHPR, GRSF1, GSK3B, GSN, GSPT1, GSR, GSS, GSTK1, GSTM2, GSTM3, GSTO1, GSTP1, GSTT1, GSTZ1, GTF2I, GYG1, GYS1, H1-0, H1-1, H1-10, H1-3, H1-4, H1-5, H2AC21, H2BC26, H3-3A, H3C15, H4C1, H6PD, HACD1, HACD3, HACL2, HADH, HADHA, HADHB, HAGH, HAPLN1, HARS1, HAUS6, HBA1, HBB, HBD, HBE1, HBG1, HBG2, HDDC2, HDGF, HDGFL2, HDGFL3, HDHD2, HDHD5, HEATR1, HEBP1, HEBP2, HHATL, HIBADH, HIBCH, HIGD2A, HIKESHI, HINT1, HINT2, HINT3, HK1, HK2, HLA-A, HLA-B, HMBS, HMGB1, HMGB2, HMGCL, HMGCS2, HNRNPA0, HNRNPA1, HNRNPA2B1, HNRNPA3, HNRNPAB, HNRNPC, HNRNPD, HNRNPDL, HNRNPF, HNRNPH1, HNRNPH2, HNRNPH3, HNRNPK, HNRNPL, HNRNPM, HNRNPR, HNRNPU, HNRNPUL1, HNRNPUL2, HOMER1, HOOK3, HP, HP1BP3, HPRT1, HPX, HRAS, HRC, HRG, HRNR, HSD17B10, HSD17B12, HSD17B4, HSD17B8, HSDL1, HSDL2, HSP90AA1, HSP90AB1, HSP90B1, HSPA12B, HSPA2, HSPA4, HSPA5, HSPA6, HSPA8, HSPA9, HSPB1, HSPB2, HSPB3, HSPB6, HSPB7, HSPB8, HSPBP1, HSPD1, HSPE1, HSPG2, HSPH1, HTRA2, HUWE1, IAH1, IARS1, IARS2, IBA57, ICMT, IDE, IDH1, IDH2, IDH3A, IDH3B, IDH3G, IDI1, IDI2, IFIT2, IFIT3, IGLL5, ILF2, ILF3, ILK, IMMT, IMPA1, IMPA2, IMPDH2, IPO5, IPO7, IQGAP1, ISOC1, ISOC2, IST1, ITGA2B, ITGA7, ITGB1, ITGB1BP2, ITIH1, ITIH2, ITIH3, ITIH4, ITIH5, IVD, JCHAIN, JPH1, JPH2, JSRP1, JUP, KANK2, KANK3, KARS1, KCNC1, KCTD12, KGD4, KHDRBS1, KHSRP, KIAA0753, KIF5B, KLHL31, KLHL40, KLHL41, KLKB1, KNG1, KPNA1, KPNA3, KPNA4, KPNB1, KRT1, KRT10, KRT14, KRT16, KRT17, KRT2, KRT5, KRT6A, KRT6B, KRT6C, KRT77, KRT78, KRT9, KYAT1, L2HGDH, LACTB, LACTB2, LAMA2, LAMA4, LAMA5, LAMB1, LAMB2, LAMC1, LAMP2, LAMTOR1, LAMTOR2, LAMTOR3, LANCL1, LANCL2, LAP3, LARS1, LASP1, LBR, LCMT1, LCP1, LDAF1, LDB3, LDHA, LDHB, LDHD, LETM1, LGALS1, LGALS3, LGALSL, LIMCH1, LIMS1, LMAN2, LMCD1, LMNA, LMNB1, LMNB2, LMO7, LMOD1, LMOD2, LMOD3, LNPEP, LNPK, LONP1, LPA, LPP, LRBA, LRG1, LRPPRC, LRRC20, LRRC39, LRRC47, LSM2, LSM6, LSM8, LTA4H, LTF, LUC7L2, LUM, LXN, LYPLA1, LYPLA2, LYPLAL1, LYRM7, LYZ, LZIC, LZTS1, MACROD1, MACROH2A1, MAGOH, MAGT1, MAN2C1, MAOB, MAP2K1, MAP2K2, MAP2K3, MAP2K6, MAP3K20, MAP4, MAPK1, MAPK12, MAPK14, MAPRE1, MAPRE2, MAPRE3, MAPT, MARCKS, MAT2A, MATR3, MAVS, MB, MBP, MCAM, MCCC1, MCEE, MCM7, MCTS1, MCU, MCUB, MDH1, MDH2, MDP1, ME1, MECP2, MECR, MEIOC, MEMO1, MESD, METAP2, METTL26, MFAP4, MFAP5, MFN2, MGST2, MGST3, MIA3, MICOS13, MICU1, MIEN1, MIF, MLEC, MLIP, MLYCD, MMAB, MMUT, MOGS, MPC1, MPC2, MPDZ, MPI, MPP1, MPST, MPZ, MRPL12, MRPL23, MRPL38, MRPL40, MRPL43, MRPL44, MRPL46, MRPL48, MRPL49, MRPS16, MRPS23, MRPS24, MRPS27, MRPS30, MRPS34, MRPS5, MRPS9, MRTO4, MSI2, MSN, MT-ATP6, MT-CO1, MT-CO2, MT-CO3, MT-CYB, MT-ND1, MT-ND2, MT-ND3, MT-ND4, MT-ND5, MT-ND6, MT1X, MTAP, MTARC2, MTCH1, MTCH2, MTHFD1, MTPN, MTX1, MTX2, MUSTN1, MYADM, MYBPC1, MYBPC2, MYBPH, MYH1, MYH10, MYH11, MYH13, MYH14, MYH2, MYH3, MYH4, MYH6, MYH7, MYH8, MYH9, MYL1, MYL11, MYL2, MYL3, MYL4, MYL5, MYL6, MYL6B, MYL9, MYLK2, MYO18A, MYO1C, MYOC, MYOM1, MYOM2, MYOM3, MYOT, MYOZ1, MYOZ2, MYOZ3, MYPN, NACA, NAE1, NAGK, NAMPT, NANS, NAP1L1, NAP1L4, NAPA, NAPG, NAPRT, NARS1, NAXD, NAXE, NBAS, NCALD, NCEH1, NCKAP1, NDRG2, NDUFA1, NDUFA10, NDUFA11, NDUFA12, NDUFA13, NDUFA2, NDUFA3, NDUFA5, NDUFA6, NDUFA7, NDUFA8, NDUFA9, NDUFAF3, NDUFB1, NDUFB10, NDUFB11, NDUFB3, NDUFB4, NDUFB5, NDUFB6, NDUFB7, NDUFB8, NDUFB9, NDUFC2, NDUFS1, NDUFS2, NDUFS3, NDUFS4, NDUFS5, NDUFS6, NDUFS7, NDUFS8, NDUFV1, NDUFV2, NDUFV3, NEB, NEDD8, NEK7, NES, NEXN, NFU1, NGRN, NHLRC2, NIBAN1, NID1, NID2, NIF3L1, NIPSNAP2, NIPSNAP3A, NIPSNAP3B, NIT1, NIT2, NLN, NLRX1, NME1, NME2, NME3, NMT1, NNMT, NNT, NOL6, NONO, NOP56, NPEPPS, NPLOC4, NPM1, NQO2, NRAP, NSF, NSFL1C, NT5C, NT5C1A, NT5C2, NT5C3A, NTMT1, NTPCR, NUBP1, NUBP2, NUCLEOLIN, NUDCD2, NUDT3, NUDT9, NUMA1, NUP205, NUP93, NUTF2, NXN, OBSCN, OCIAD1, OGDH, OGN, OLA1, OLFML1, OLFML3, OPA1, OPA3, OPLAH, OPTN, ORM1, ORM2, OSBP, OSBPL1A, OSTC, OTUB1, OXSR1, P4HB, PA2G4, PABPC4, PACSIN3, PADI2, PAFAH1B1, PAFAH1B2, PAFAH1B3, PAICS, PAIP1, PAK2, PALLD, PALM, PALM2AKAP2, PANK4, PARK7, PARP1, PARVB, PBXIP1, PCBD1, PCBD2, PCBP1, PCBP2, PCCA, PCCB, PCM1, PCMT1, PCOLCE, PCYOX1, PCYT2, PDAP1, PDCD5, PDCD6, PDCD6IP, PDCL3, PDHA1, PDHB, PDHX, PDIA3, PDIA4, PDIA6, PDK2, PDK4, PDLIM1, PDLIM3, PDLIM5, PDLIM7, PDP1, PDXK, PEBP1, PECAM1, PEPD, PERM1, PFDN2, PFDN4, PFDN6, PFKL, PFKM, PFN1, PFN2, PGAM1, PGAM2, PGD, PGK1, PGLS, PGLYRP2, PGM1, PGM2, PGM2L1, PGM3, PGM5, PGP, PGRMC1, PGRMC2, PHB1, PHB2, PHGDH, PHKA1, PHKB, PHKG1, PHPT1, PI4KA, PIN1, PIN4, PIP, PIP4K2A, PIP4K2B, PITHD1, PITPNA, PITRM1, PKLR, PKM, PLAA, PLCD4, PLEC, PLEK, PLG, PLGRKT, PLIN2, PLIN3, PLIN4, PLIN5, PLN, PLP2, PLPBP, PLS3, PLXDC2, PMM2, PMPCA, PMPCB, PNP, PNPO, PNPT1, POGLUT3, PON1, POSTN, POTEI, PPA1, PPA2, PPBP, PPCS, PPIA, PPIB, PPIC, PPIF, PPIL3, PPL, PPM1A, PPM1B, PPME1, PPP1CA, PPP1CB, PPP1R12B, PPP1R12C, PPP1R2, PPP1R3A, PPP1R7, PPP2R1A, PPP2R2A, PPP2R5A, PPP2R5D, PPP3CA, PPP3CB, PPP5C, PPP6C, PRCP, PRDX1, PRDX2, PRDX3, PRDX4, PRDX5, PRDX6, PREB, PRELP, PREP, PRG2, PRKAA1, PRKAA2, PRKAB2, PRKACA, PRKACB, PRKAG1, PRKAR1A, PRKAR2A, PRKCQ, PRKCSH, PRKDC, PRKG1, PRKRA, PRMT1, PRMT5, PROB1, PROCR, PRPF19, PRPF8, PRPS1, PRPSAP1, PRPSAP2, PRR33, PRSS3, PRUNE1, PRXL2A, PSIP1, PSMA1, PSMA2, PSMA3, PSMA4, PSMA5, PSMA6, PSMA7, PSMB1, PSMB2, PSMB3, PSMB4, PSMB5, PSMB6, PSMB7, PSMC1, PSMC2, PSMC3, PSMC4, PSMC5, PSMC6, PSMD1, PSMD10, PSMD11, PSMD12, PSMD13, PSMD14, PSMD2, PSMD3, PSMD4, PSMD6, PSMD7, PSMD8, PSMD9, PSME1, PSME2, PSME3, PSMF1, PTBP1, PTCD3, PTER, PTGES2, PTGES3, PTGR1, PTGR2, PTMA, PTPA, PTPN11, PTPRC, PUDP, PUF60, PURA, PURB, PVALB, PXN, PYGB, PYGL, PYGM, QDPR, QKI, RAB10, RAB11B, RAB12, RAB14, RAB18, RAB1A, RAB1B, RAB21, RAB2A, RAB5A, RAB5B, RAB5C, RAB6A, RAB6C, RAB7A, RAC1, RACK1, RAD23A, RAD23B, RALA, RAN, RANBP1, RAP1A, RAP1B, RAP2B, RARS1, RASA4, RBKS, RBM3, RBM8A, RBMX, RBP1, RBP4, RCN1, RCN2, RCN3, RCSD1, RDH14, RDX, REEP5, RHAG, RHOA, RIDA, RMDN1, RNASE3, RNF123, RNH1, RNPEP, RO60, ROMO1, RPA1, RPA3, RPIA, RPL10, RPL10A, RPL11, RPL12, RPL13, RPL13A, RPL14, RPL15, RPL17, RPL18, RPL18A, RPL19, RPL21, RPL22, RPL23, RPL23A, RPL24, RPL26, RPL27, RPL27A, RPL28, RPL29, RPL30, RPL31, RPL32, RPL34, RPL35, RPL35A, RPL36, RPL36AL, RPL37A, RPL38, RPL3L, RPL4, RPL5, RPL6, RPL7, RPL7A, RPL8, RPL9, RPLP0, RPLP1, RPLP2, RPN1, RPN2, RPS10, RPS11, RPS12, RPS13, RPS14, RPS15, RPS15A, RPS16, RPS17, RPS18, RPS19, RPS2, RPS20, RPS21, RPS23, RPS24, RPS25, RPS26, RPS27, RPS27A, RPS28, RPS29, RPS3, RPS3A, RPS4X, RPS5, RPS6, RPS6KA1, RPS6KA3, RPS7, RPS8, RPS9, RPSA, RRAGA, RRAS, RRP12, RSU1, RTCA, RTCB, RTN2, RTN3, RTN4, RTN4IP1, RTRAF, RUVBL1, RUVBL2, RYR1, S100A1, S100A10, S100A11, S100A13, S100A16, S100A4, S100A6, S100A8, S100A9, SAA4, SAMM50, SAR1A, SAR1B, SARNP, SART3, SBDS, SCARB2, SCCPDH, SCFD1, SCP2, SCRN2, SDHA, SDHB, SDHC, SDHD, SDR39U1, SEC11A, SEC13, SEC22B, SEC24C, SEC61A1, SEC61G, SELENBP1, SELENOW, SENP8, SERBP1, SERPINA1, SERPINA3, SERPINA4, SERPINA5, SERPINA6, SERPINA7, SERPINB1, SERPINB12, SERPINB6, SERPINC1, SERPIND1, SERPINF1, SERPINF2, SERPING1, SERPINH1, SESN1, SET, SETD7, SF3B2, SFPQ, SFXN1, SGCA, SGCB, SGCD, SGCG, SH3BGR, SH3BGRL, SH3BGRL3, SH3GLB1, SH3GLB2, SHBG, SHISA4, SHMT2, SIRT2, SIRT3, SIRT5, SKIC8, SKP1, SLC12A2, SLC16A1, SLC16A3, SLC25A11, SLC25A12, SLC25A20, SLC25A24, SLC25A3, SLC25A4, SLC25A42, SLC25A5, SLC25A6, SLC27A1, SLC29A1, SLC2A1, SLC2A4, SLC35A4, SLC37A4, SLC41A3, SLC44A2, SLC4A1, SLIRP, SLMAP, SMAD3, SMDT1, SMG1, SMIM20, SMPX, SMTNL1, SMTNL2, SMYD1, SNCA, SND1, SNRNP70, SNRPD1, SNRPD2, SNRPD3, SNRPE, SNRPF, SNTA1, SNTB1, SNTB2, SNU13, SNX12, SNX3, SNX6, SOD1, SOD2, SOD3, SON, SORD, SPAG7, SPEG, SPIDR, SPR, SPRYD4, SPTA1, SPTAN1, SPTB, SPTBN1, SQSTM1, SRC, SRI, SRL, SRP14, SRP9, SRSF1, SRSF2, SRSF3, SRSF7, SSB, SSBP1, SSPN, SSR4, ST13, STAC3, STAT1, STAT3, STBD1, STIM1, STIP1, STK25, STMN1, STOM, STOML2, STRAP, STT3A, STT3B, STUB1, STX4, STXBP2, STXBP3, SUB1, SUCLA2, SUCLG1, SUCLG2, SUN1, SUOX, SURF4, SVIL, SYNC, SYNCRIP, SYNE2, SYNJ2BP, SYNM, SYNPO, SYNPO2, SYNPO2L, SYPL1, SYPL2, TACC2, TACO1, TAGLN, TAGLN2, TALDO1, TANGO2, TAPT1, TARDBP, TARS1, TATDN1, TATDN2, TBC1D17, TBC1D24, TBCA, TBCB, TCAP, TCEA3, TCP1, TECR, TF, TFAM, TFG, TFRC, TGFB1I1, TGFBI, TGM2, TGM3, THBS1, THBS4, THEM6, THOP1, TIMM13, TIMM21, TIMM44, TIMM50, TINAGL1, TIPRL, TKFC, TKT, TLN1, TLN2, TM7SF2, TMA7, TMBIM6, TMCO1, TMED1, TMED10, TMED2, TMED9, TMEM109, TMEM11, TMEM126A, TMEM143, TMEM14C, TMEM182, TMEM201, TMEM205, TMEM245, TMEM38A, TMEM38B, TMEM43, TMEM65, TMEM70, TMOD1, TMOD4, TMPO, TMT1A, TMX1, TNIK, TNNC1, TNNC2, TNNI1, TNNI2, TNNI3, TNNT1, TNNT3, TNPO1, TNS1, TNXB, TOLLIP, TOM1, TOM1L2, TOMM22, TOMM40, TOMM70, TOR1B, TPI1, TPM1, TPM2, TPM3, TPM4, TPP1, TPP2, TPPP, TPPP3, TPRKB, TPT1, TRA2B, TRAP1, TRDN, TRIM4, TRIM54, TRIM72, TRIP10, TSFM, TSG101, TSLIG3A, TSN, TSPO, TST, TTN, TTR, TUBA1B, TUBA1C, TUBA4A, TUBA8, TUBB, TUBB2A, TUBB3, TUBB4A, TUBB4B, TUBB6, TUFM, TWF2, TXLNB, TXN, TXN2, TXNDC5, TXNL1, TXNRD1, TXNRD2, TXNRD3, U2AF2, UBA1, UBA3, UBAC1, UBAC2, UBAP2L, UBE2D1, UBE2D2, UBE2H, UBE2I, UBE2K, UBE2L3, UBE2M, UBE2N, UBE2O, UBE2V1, UBE2V2, UBE3C, UBL5, UBQLN1, UBR3, UBR4, UBXN1, UBXN6, UCHL1, UCHL3, UCHL5, UFL1, UFM1, UGP2, UNC45B, UQCC1, UQCC2, UQCC5, UQCR10, UQCR11, UQCRB, UQCRC1, UQCRC2, UQCRFS1, UQCRH, UQCRQ, UROD, USO1, USP14, USP15, USP5, USP9X, UTP3, UTRN, VAMP3, VAMP5, VAPA, VAPB, VARS1, VAT1, VBP1, VCAN, VCL, VCP, VDAC1, VDAC2, VDAC3, VIM, VKORC1L1, VPS13A, VPS13C, VPS25, VPS26A, VPS29, VPS35, VPS35L, VPS4A, VTA1, VTN, VWA1, VWA3A, VWF, WARS1, WBP2, WDR1, WDR17, WDR77, WNT10A, XDH, XIRP1, XIRP2, XPNPEP1, XPO1, XRCC5, XRCC6, YARS1, YBX1, YBX3, YKT6, YWHAB, YWHAE, YWHAG, YWHAH, YWHAQ, YWHAZ, ZC3HAV1L, ZFYVE19

Column: 13395_2024_348_MOESM1_ESM.xlsx-Significant_findings-Unnamed_1
Genes (73): A1BG, A2M, ALAD, ALB, ALDH1A1, ALDH1B1, ANK1, APEH, APOB, APRT, ARHGDIB, ASPA, ATIC, ATP5PF, BLVRB, BPGM, C1QC, C4A, C4B, CA1, CA2, CAT, CHCHD2, COASY, CP, DCUN1D1, ECHDC1, ECHDC3, EPB41, EPB42, FAH, FAHD2A, FBXO7, GCLC, GMPR, GPX1, GSS, GSTM3, HBA1, HBD, HINT1, HMGCS2, HPRT1, HPX, HRG, IDI2, IGLL5, ITIH2, ITIH4, KNG1, LDHA, MPP1, NAXE, NQO2, PAFAH1B3, PGM1, PITHD1, PNP, PRDX2, PRPS1, SERPINA7, SERPINB1, SERPINC1, SERPIND1, SERPINF2, SERPING1, SLC2A1, SLC4A1, SNCA, SPTA1, SPTB, STOM, TMEM14C

Column: 13395_2024_348_MOESM1_ESM.xlsx-Significant_findings-Unnamed_11
Genes (12): BANF1, COX5A, COX7A1, HINT2, HSPB6, MYL6B, NDUFB11, PRDX5, S100A6, SDHD, TNNC1, TNNC2
